Paper: PMC3742521
Gene lists read by software from the paper's tables and supplementary files (Rummagene). Names were converted to human gene symbols, whatever the organism studied; row order is not kept.

Column: ol-06-01-0035.nxml--Symbol
Caption: suppression of genes encoding for integrin αv, fibronectin 1 (FN1) and type IV collagen (**Table V**)  Pathway analysis of downregulated genes in response to SeM treatment with cells harvested at 16 h post-irradiation.**10 cGyNo identifable pathways20 cGyMETVCLITGAVLAMB1TNCTHBS1COL4A2COL4A1FN1LAMC1DSC3DSG2CDH2PTPRFNEO1GLG1VCANNCAM1HSPA5INSR
Genes (20): ITGAV GLG1 THBS1 TNC HSPA5 DSC3 PTPRF NEO1 CDH2 VCL VCAN COL4A2 MET INSR FN1 COL4A1 LAMC1 NCAM1 LAMB1 DSG2
